Paper: PMC12830147
Source: Rummagene, which extracts columns of genes from supplementary tables. Genes are given as human symbols even where the study used another organism, and not in the table's order.

Column: main.nxml-Table_1-Gene_id
Genes (5): ARHGAP31, FABP5, GPR27, NEIL1, NOTCH1
